Paper: PMC2647926
Gene lists read by software from the paper's tables and supplementary files (Rummagene). Names were converted to human gene symbols, whatever the organism studied; row order is not kept.

Column: 1477-7827-6-62.nxml--Gene_Symbol
Caption: MSCs into steroidogenic cell-lineages such as Leydig cells and adrenocortical cells by expression of SF-**1**  Subset of genes induced by SF-1 in UE7T-13 human mesenchymal stem cellsIL8BGNCYP11A1IFI27HSD3B2SFRP1STARSTEAP4GHRPRKAR2BGPRC5BCYP19A1IFI6HEPHTXNIPCEBPDMAP3K8KALRNCYP17A1PAPPASOX4IGFBP1PTDSREXOSC2TRIM14HSD11B1IGF1CYP27B1HTR2AGATA6DOC1PORMTUS1NR4A2NR0B1
Genes (34): BGN CEBPD CXCL8 CYP11A1 CYP17A1 CYP19A1 CYP27B1 EXOSC2 GATA6 GHR GPRC5B HEPH HSD11B1 HSD3B2 HTR2A IFI27 IFI6 IGF1 IGFBP1 JMJD6 KALRN MAP3K8 MTUS1 NR0B1 NR4A2 PAPPA POR PRKAR2B SFRP1 SOX4 STAR STEAP4 TRIM14 TXNIP
